Paper: PMC3694926
Gene lists read by software from the paper's tables and supplementary files (Rummagene). Names were converted to human gene symbols, whatever the organism studied; row order is not kept.

Column: pone.0068000.pdf-4-Unnamed_3
Genes (11): BRCA1, ETS1, FOXC1, FOXL1, GATA2, GATA3, JUN, NFE2L2, SPI1, TFAP2A, YY1
